Paper: PMC12784950
Gene lists read by software from the paper's tables and supplementary files (Rummagene). Names were converted to human gene symbols, whatever the organism studied; row order is not kept.

Column: cells-15-00021.nxml-Table_2-Target
Genes (8): DLL3, TACSTD2, GPC3, MUC1, ROBO1, FOLH1, CD274, CD70
